Paper: PMC8806736
Gene lists read by software from the paper's tables and supplementary files (Rummagene). Names were converted to human gene symbols, whatever the organism studied; row order is not kept.

Column: KBIE_12_1971037.nxml--Gene_name
Caption: down-regulated (SULT1E1, COX17, FANCG, BUB1B, IL-2, POLD1, PLP2, BMF). The results were shown in **Table 3**  The DEGs that interact with DEPs in the EC pathway. P-values are the average of two technical replicates calculated from the raw dataTNFRSF13BNFKBIBHSPB1LSM6RAMP3SULT1E1COX17FANCGBUB1BIL-2POLD1PLP2BMF
Genes (6): FGA, FGB, FGG, PROC, PROS1, SERPINC1

Column: KBIE_12_1971037.nxml--Gene_Symbol
Genes (13): BMF, BUB1B, COX17, FANCG, HSPB1, IL2, LSM6, NFKBIB, PLP2, POLD1, RAMP3, SULT1E1, TNFRSF13B
